Paper: PMC11806057
Gene lists read by software from the paper's tables and supplementary files (Rummagene). Names were converted to human gene symbols, whatever the organism studied; row order is not kept.

Column: 41598_2025_88690_MOESM1_ESM.pdf-13-Primer
Genes (11): CPA1 CTRC GAPDH HNF1B KRT19 NKX6-1 PRSS1 PTF1A REG4 SOX9 SPINK1

Column: 41598_2025_88690_MOESM2_ESM.xlsx-Sheet1-Unnamed_1
Genes (10): CRYBA2 GC GCG IFI6 INS INS-IGF2 MAFB SCG5 SLC30A8 TTR

Column: 41598_2025_88690_MOESM2_ESM.xlsx-Sheet1-Unnamed_2
Genes (10): CHGA CHGB FEV HOPX KCTD12 PCSK1N RGS2 RGS5 TPH1 UGT2B7

Column: 41598_2025_88690_MOESM2_ESM.xlsx-Sheet1-Unnamed_3
Genes (10): AFP AMBP ANGPT2 APOA1 APOA2 APOE FN1 NTS PRSS2 SERPINA1

Column: 41598_2025_88690_MOESM2_ESM.xlsx-Sheet1-Unnamed_4
Genes (10): COL1A1 COL1A2 COL3A1 COL5A1 COL6A1 COL6A2 CXCL14 DCN IGFBP3 LUM

Column: 41598_2025_88690_MOESM2_ESM.xlsx-Sheet1-Unnamed_5
Genes (9): HBA1 HBA2 HBE1 HBG2 HBZ LYZ MPO S100A9 SPP1

Column: 41598_2025_88690_MOESM2_ESM.xlsx-Sheet1-Unnamed_6
Genes (8): CCK NEUROG3 NPY PGA3 PGA4 PGA5 RAB26 THEM6

Column: 41598_2025_88690_MOESM2_ESM.xlsx-Sheet1-Unnamed_7
Genes (10): ANXA1 CDH3 CXCL14 GABRP KRT18 SLC2A1 SLC2A3 TGFBI TPM1 VTCN1

Column: 41598_2025_88690_MOESM2_ESM.xlsx-Sheet1-Unnamed_8
Genes (10): COL15A1 COL1A1 COL1A2 COL3A1 COL5A1 FMOD MGP PITX1 POSTN SPARC

Column: 41598_2025_88690_MOESM2_ESM.xlsx-Sheet1-Unnamed_9
Genes (10): CLPS CPA1 CPA2 CTRB1 CTRB2 CTRC PLA2G2A REG1A REG3G SPINK1

Column: 41598_2025_88690_MOESM2_ESM.xlsx-Sheet1-Unnamed_10
Genes (10): APOB CKB FGB FGG HMGA1 LCN15 LGALS3 S100A10 SHH TF

Column: 41598_2025_88690_MOESM2_ESM.xlsx-Sheet1-Unnamed_11
Genes (10): CCND1 COL18A1 COL9A3 DCDC2 FXYD2 SFRP5 SLC4A4 SPINK1 TM4SF1 TTYH1

Column: 41598_2025_88690_MOESM2_ESM.xlsx-Sheet1-Unnamed_12
Genes (10): CENPF CRABP2 HMGA2 HMGB2 MKI67 PTN SFRP1 TOP2A TPX2 UBE2C

Column: 41598_2025_88690_MOESM2_ESM.xlsx-Sheet1-Unnamed_13
Genes (10): ACOT7 ACSL1 CRH DEPP1 GHRL ISL1 PCSK1 SST VSTM2L VTN

Column: 41598_2025_88690_MOESM2_ESM.xlsx-Sheet1-Unnamed_14
Genes (10): CKB CRABP1 CYP1B1 DAPL1 DCT NEFM RAX RORB SFRP2 TOP2A

Column: 41598_2025_88690_MOESM4_ESM.xlsx-DEGs_5vs3-Unnamed_3
Genes (1643): A2M AADAC ABCA5 ABR ACADS ACLY ACOT1 ACOT9 ACSL4 ADAM10 ADAM8 ADAMTS16 ADAMTS7 ADAMTSL1 ADD3 ADGRG1 ADGRG6 ADH1C ADH6 ADRA2C AFF3 AGAP4 AGBL3 AGMAT AGR3 AGRN AGTR1 AICDA AIF1L AJUBA AKAP5 ALDH1A1 ALDH1B1 ALKAL2 ALPK3 ALPL AMBP AMIGO2 AMMECR1L AMOT AMOTL1 AMOTL2 ANG ANGPTL4 ANK3 ANKRD1 ANKRD33B ANKS3 ANO1 ANO10 ANO5 ANXA11 ANXA13 ANXA2 ANXA3 ANXA4 ANXA9 AOC1 AOX1 APBA2 APCDD1 APCS APH1B APOA1 APOB APOBEC3C AQP12A AQP12B AQP3 AQP8 ARFGEF3 ARHGAP11A ARHGAP23 ARHGAP27 ARHGAP29 ARHGAP32 ARHGEF19 ARHGEF3 ARID5B ARMC3 ARRB1 ARRDC1 ART3 ARVCF ASB6 ASCL2 ASF1B ASPM ASPNAT ASS1 ATP10D ATP12A ATP1A1 ATP1B1 ATP2A3 ATP2B1 ATP2B3 ATP6V0E2 ATXN1 AURKA AURKB B3GALT1 B3GALT5 B3GAT3 B3GNT7 B4GALNT4 B4GALT1 B4GALT3 B4GALT6 BAAT BACH2 BAHCC1 BAHD1 BAIAP2L2 BAMBI BATF2 BCAM BCAT1 BCL2L1 BCL6 BCO2 BEX1 BGN BHLHE40 BICC1 BID BIK BIN1 BIRC3 BIRC5 BLVRA BMP1 BMP2 BMP6 BNC2 BNIP5 BOK BRI3BP BRINP1 BRSK1 BRSK2 BSPRY BST1 BTC BTG1 BTG2 BTG3 C12orf75 C1QTNF1 C1R C1orf115 C21orf91 C3 C4B C6 C6orf141 C7 CA2 CA4 CABCOCO1 CACNA1H CACNG4 CACNG6 CADM1 CADM4 CADPS CALB1 CALD1 CALHM3 CAMK1 CAMK1D CAP2 CAPG CAPN10 CAPN6 CAPN8 CAPN9 CAPS CARD11 CARD8 CASKIN2 CASR CAST CASTOR2 CAV1 CAV2 CBFA2T3 CBS CBX2 CC2D2A CCDC106 CCDC110 CCDC160 CCDC198 CCDC24 CCDC69 CCDC71L CCDC80 CCDC85C CCDC9 CCDC9B CCKAR CCN1 CCN2 CCNA2 CCNB1 CCNB2 CCND1 CD24 CD300A CD47 CD59 CD74 CD82 CD9 CDC20 CDC42EP1 CDC42EP2 CDCA2 CDCA4 CDCA5 CDCA8 CDH10 CDH2 CDH23 CDH24 CDH3 CDH6 CDHR2 CDHR5 CDK1 CDK19 CDK20 CDKL5 CDKN1A CDKN1B CDKN1C CDKN3 CDON CEBPA CEBPD CEL CELA2B CELA3A CELA3B CELSR1 CEMIP2 CENATAC CENPA CENPE CENPF CEP55 CER1 CERCAM CERS6 CFAP126 CFAP45 CFAP46 CFB CFH CFLAR CFTR CHADL CHCHD6 CHMP2B CHN1 CHRD CHRM3 CHRNA7 CHST11 CHST13 CHST3 CHST9 CILP2 CIMAP3 CISD3 CIT CITED2 CKS1B CKS2 CLDN1 CLDN19 CLDN3 CLDN4 CLEC16A CLIC6 CLIP3 CLPS CLPSL1 CLU CLUL1 CMAS CMTM7 CNNM4 CNP CNPY1 CNPY4 COBL COL11A1 COL11A2 COL12A1 COL18A1 COL21A1 COL22A1 COL27A1 COL4A1 COL4A2 COL4A5 COL4A6 COL5A3 COL8A2 COL9A1 COL9A2 COL9A3 COLEC12 COMT CORO7-PAM16 COTL1 COXFA4L3 CPA1 CPA2 CPA4 CPB1 CPE CPM CPQ CRABP2 CRACDL CRACR2B CRAT CREB5 CRIM1 CRIP1 CRIP2 CRYBG2 CRYZ CSPP1 CSTPP1 CTDSPL CTRB1 CTRB2 CTRC CTSE CTSH CTSV CTSZ CTTNBP2 CTXN1 CTXND1 CUEDC1 CUX2 CX3CL1 CXCL1 CXCL12 CXCL17 CXCL5 CXCL6 CXCR4 CYB5A CYB5D1 CYB5R1 CYLD CYP2W1 CYP51A1 CYSTM1 CYYR1 DAAM2 DAB2 DACH1 DACT2 DAPK1 DBN1 DBNDD1 DCC DCDC2 DCHS2 DDB2 DENND2D DENND4A DENND6B DEPDC1 DIO3 DIRAS3 DKK2 DKK3 DKKL1 DLC1 DLG3 DLGAP5 DLK1 DLL1 DLX4 DMTN DMWD DNAAF3 DNAH8 DNAJB4 DNAJB9 DNAJC22 DNAJC25-GNG10 DNAL4 DOC2B DOCK3 DOCK9 DOP1B DPCD DPEP1 DPF3 DPP4 DPYSL3 DRC11 DRC4 DSC2 DSE DST DTX4 DUSP10 DUSP2 DUSP23 DUSP3 DUSP4 DUSP8 DZIP1 DZIP1L E2F7 EBF2 ECE1 ECM2 EDARADD EDIL3 EDN1 EDN3 EDNRA EDNRB EEIG1 EFEMP1 EFEMP2 EFHC2 EFHD2 EFNA3 EFNA4 EFNB2 EGFR EGR2 EHF EID2 EIF4EBP1 ELF5 ELK3 ELN ELOVL2 ELOVL5 ELOVL7 EMID1 EMILIN2 EML1 ENC1 ENKD1 ENO2 ENPP4 EPAS1 EPB41L4A EPB41L4B EPCAM EPCIP EPDR1 EPHA2 EPHB1 EPS8 EPS8L1 EPS8L3 ERBB2 ERICH5 ERLN ERN1 ERO1B ERP27 ERRFI1 ESPL1 ESPN ESRP2 ETFB ETS2 ETV4 EVA1A EVC EXOC3L4 EXOC6 EXTL3 F3 FABP5 FAHD1 FAM107B FAM110C FAM13A FAM13C FAM171B FAM222B FAM229A FAM241B FAM43A FANK1 FAT3 FBXL7 FBXO2 FBXO25 FBXO32 FBXO34 FBXO5 FEN1 FGA FGB FGD3 FGD6 FGF2 FGF9 FGFR1 FGFR2 FGFR3 FGFR4 FGFRL1 FGG FHL3 FIGNL2 FILIP1L FKBP4 FLNA FLNC FMN1 FMO5 FN1 FNBP1 FNDC10 FNDC4 FNDC5 FOS FOXA3 FOXC1 FOXD1 FOXJ1 FOXO6 FOXP2 FOXQ1 FRAS1 FRK FRMD4A FRMD4B FRMD6 FRY FSCN2 FSTL3 FXYD2 FXYD3 FXYD6 FXYD6-FXYD2 FYN FZD5 FZD7 FZD8 GABBR1 GABRA1 GABRB2 GADD45B GALM GALNT1 GALNT17 GALNT8 GAMT GAREM1 GAS6 GAS7 GASK1B GATA4 GATA5 GATM GC GCAT GCNT1 GCNT4 GDAP1 GDF11 GDF15 GDNF GET1 GFPT2 GFRA3 GGT1 GGTLC2 GHR GHRH GIPC2 GIT2 GJB1 GLCCI1 GLDC GLIPR2 GLIS3 GLUD1 GMNN GNAZ GNB5 GNG10 GOLGA8A GOLIM4 GOLM1 GP2 GPC3 GPC4 GPR153 GPR161 GPR176 GPR37 GPRIN2 GPT2 GRAMD4 GRB10 GRB14 GRB7 GREB1 GRIK3 GRK3 GRK5 GSAP GSDMD GSDME GSTA1 GSTA2 GSTM1 GSTM2 GSTM3 GSTM4 GSTO1 GSTT2 GSTT2B GUCY1A2 GUCY1B1 GYPC HABP2 HAPLN1 HDAC7 HEG1 HEPH HERPUD1 HES4 HES6 HEXB HEY1 HEYL HHAT HHEX HIC1 HIF3A HIP1 HIRIP3 HJURP HKDC1 HLA-DOA HLA-DRB1 HMGB2 HMGXB3 HMMR HMSD HNF1B HNF4A HOGA1 HOMER1 HOMER2 HPGD HRK HS3ST1 HS3ST3A1 HS6ST1 HS6ST2 HSBP1L1 HSPB1 HSPBAP1 HSPG2 HTATIP2 HTRA1 HYDIN IAH1 IER2 IER3 IER5L IFI27L2 IFITM2 IFT140 IFTAP IGDCC3 IGFALS IGFBP5 IGFBP7 IGLON5 IGSF3 IGSF8 IL17RB IL18 IL22RA1 IL32 INF2 INHA INHBB INKA2 INPP4B INSIG1 INSIG2 INSR IP6K1 IQCK IQGAP2 IRAG2 IRS1 IRS2 ISG20 ITGA2 ITGA4 ITGA5 ITGB4 ITGB5 ITGB8 ITIH2 ITIH5 ITPKA ITPR2 ITPRID2 JAKMIP2 JAM3 JDP2 JOSD2 JUNB KANK4 KAT14 KAT6B KCNC3 KCND2 KCND3 KCNE5 KCNH3 KCNH8 KCNIP1 KCNJ13 KCNJ15 KCNJ16 KCNN1 KCNS3 KCTD11 KIAA1549L KIF11 KIF15 KIF18B KIF1A KIF20A KIF20B KIF26A KIF2C KIF3C KIF4A KIFC1 KIRREL1 KIRREL2 KISS1R KLF4 KLF7 KLHL29 KLHL36 KLHL5 KLK1 KLK6 KNL1 KREMEN2 KRT14 KRT17 KRT18 KRT19 KRT23 KRT8 KSR1 L1CAM LAD1 LAMA1 LAMB1 LAMB3 LAMC1 LAMC2 LAMP2 LARGE2 LARP6 LATS2 LAYN LCA5 LCA5L LCORL LDHB LDLRAD3 LDOC1 LEF1 LEMD1 LFNG LGALS2 LGI2 LGI4 LGR4 LGR5 LHX5 LIAT1 LIMA1 LIMCH1 LIN28A LIN7A LINGO1 LITAF LMCD1 LMLN LMO3 LMO7 LONRF1 LOXL1 LOXL4 LPAR2 LPCAT1 LRATD1 LRATD2 LRCH1 LRFN4 LRP2 LRRC49 LRRC75B LRRC8E LRRIQ1 LRRN3 LRRN4 LURAP1L LYPD1 LYPD6 LZTS1 LZTS3 MAB21L4 MACIR MAFK MAGI1 MAML2 MAOA MAOB MAP2 MAP2K1 MAP3K21 MAP3K8 MAP7D3 MAPK8IP1 MAPRE2 MARK1 MAST4 MATN2 MATN4 MB21D2 MBNL2 MCAM MCF2L MCM6 MECOM MECR MEGF6 MEIS2 MEOX1 MEST METRN MFSD12 MFSD6 MICAL3 MID1 MID1IP1 MIS18A MIS18BP1 MKI67 MKNK1 MLF1 MLLT1 MMP11 MMP14 MMP15 MMP23B MNX1 MOB3C MORN4 MOSPD1 MOSPD3 MOXD1 MPP3 MPZ MPZL1 MRC2 MRPL41 MRS2 MSC MSMB MSN MSRB1 MSRB2 MSRB3 MTTP MUC4 MVP MXD4 MYADM MYBL2 MYBPC2 MYDGF MYEF2 MYH14 MYH9 MYL9 MYLK MYO18A MYO1B MYO1E MYPN MYPOP MYRF NAA40 NAALADL2 NAB1 NACAD NACC2 NANOS1 NAP1L3 NAP1L5 NATD1 NAV1 NAV2 NAV3 NBEA NBL1 NBPF1 NCAM1 NCAPG NCCRP1 NCF2 NCMAP NDC80 NDFIP2 NDRG1 NDST1 NEBL NECTIN2 NECTIN4 NEDD9 NEFH NEIL3 NEK11 NEK2 NEO1 NEURL1 NEURL3 NFIX NFKBIE NFKBIZ NHERF2 NHS NICN1 NICOL1 NKD1 NKX6-1 NLGN1 NLGN2 NLGN3 NLGN4X NME3 NOC4L NOMO1 NOTCH2 NOTCH2NLA NOTCH2NLB NOTCH2NLC NOTCH3 NOXA1 NPDC1 NPHS1 NPPB NPR2 NQO1 NR1H3 NR2F2 NR3C1 NR4A1 NR4A2 NR5A2 NRCAM NRG3 NRTN NTN1 NTNG2 NTRK2 NUAK1 NUAK2 NUCB2 NUDT4 NUF2 NUSAP1 NXN OAT OLFM2 OLFM4 OLFML3 ONECUT1 ONECUT2 OPN4 OPTN ORAI3 OSBPL6 OSGIN2 OVOL1 OVOL2 OXTR P2RX1 P2RY1 P3H1 P3H3 P4HTM PABPC1L PACC1 PAH PAK3 PAK5 PALM3 PALMD PAPLN PAPSS2 PAQR5 PAQR8 PARD3 PARD3B PARD6A PAWR PBK PBLD PCBP4 PCDHA12 PCED1B PCLAF PCNX2 PCP4 PCSK6 PCSK9 PCYT1B PCYT2 PDE3A PDE3B PDE5A PDE8B PDGFC PDGFD PDK4 PDLIM1 PDLIM7 PDPN PDRG1 PDZD4 PDZK1 PDZRN3 PEG10 PELI2 PFDN1 PFKFB3 PFKFB4 PFKP PGA3 PGA4 PGA5 PGAP3 PGF PGM2 PGM5 PHLDA1 PHLDB1 PHLDB2 PHYHIPL PIERCE1 PIERCE2 PIEZO1 PIGZ PIK3AP1 PIK3C2G PIK3IP1 PIP4P2 PIP5K1B PITPNM1 PITPNM3 PITX1 PKD2 PKHD1 PKP2 PKP3 PLA2G15 PLA2G1B PLA2G2A PLAC1 PLBD1 PLCB4 PLCD1 PLCL1 PLD1 PLD2 PLEKHA4 PLEKHB1 PLEKHM3 PLK1 PLOD1 PLP2 PLPP1 PLPP2 PLPPR1 PLS1 PLSCR3 PLSCR4 PLTP PLXNA2 PLXNB2 PLXNB3 PLXNC1 PMAIP1 PMEPA1 PMP22 PNLIP PNLIPRP1 PNLIPRP2 PNMA8B PNPLA2 POC1B-GALNT4 PODXL POLR3GL POMC POMGNT2 POMT2 POU2AF3 POU6F2 PPFIBP1 PPIF PPP1R14A PPP1R1B PPP2R3A PRAF2 PRAG1 PRKAA2 PRKAR1B PRKAR2B PRKCH PRKCQ PRKG1 PRKX PRNP PROC PROM1 PROS1 PROSER2 PROX1 PRR35 PRR36 PRR7 PRSS1 PRSS12 PRSS2 PRSS22 PRSS23 PRSS3 PRSS35 PRTG PSEN2 PTAR1 PTER PTF1A PTGER4 PTGFRN PTGIS PTPN14 PTPN18 PTPRD PTPRG PTPRJ PTPRN2 PTPRU PTS PXDC1 PYCARD PYCR1 PYROXD2 RAB11FIP5 RAB17 RAB32 RAB36 RAB3B RALGAPA2 RALYL RAMP1 RARG RARRES2 RASA3 RASSF4 RASSF5 RASSF7 RASSF8 RASSF9 RBP1 RBPJ RBPJL RDH11 REC8 REEP2 REEP6 REG1A REG3G REG4 RELB RELN REM2 REPS1 REXO2 RFLNA RFTN1 RFTN2 RGL1 RGS16 RGS3 RHBDD2 RHBDF1 RHOJ RHOV RHPN1 RIC8B RIMBP2 RIOX2 RIPK2 RIPOR1 RNASE1 RNASE4 RND2 RND3 RNF157 RNF186 RNF207 RNF208 ROBO2 ROR2 RRBP1 RRM2 RSPH1 RSPH14 RTL6 RTN1 RTN4RL2 RTP4 RUSC2 S100A13 S100A14 S100A4 S100A6 SACK1E SACK1H SALL2 SAMD4A SAMD5 SCAMP5 SCGN SCLT1 SCNN1A SCPEP1 SCRN1 SCT SCTR SCUBE2 SCUBE3 SDC3 SDF2L1 SEC11C SEL1L SELENOK SELENOM SEMA3A SEMA3B SEMA3C SEMA4A SEMA4G SEMA5A SEMA5B SEMA6A SEMA6D SERINC2 SERPINA1 SERPINA5 SERPINB1 SERPING1 SERPINI2 SESN3 SETBP1 SFRP1 SFRP2 SFRP5 SGK1 SGPP1 SH2D4A SH3BP5 SH3KBP1 SH3PXD2A SH3RF3 SHANK2 SHB SHISA4 SHKBP1 SHOC1 SHROOM3 SIGLEC11 SIK1 SIM1 SIPA1 SIPA1L1 SIRPA SIT1 SKOR1 SLC12A2 SLC12A4 SLC12A9 SLC13A3 SLC15A3 SLC16A12 SLC17A4 SLC22A23 SLC22A5 SLC22A8 SLC25A4 SLC27A1 SLC28A3 SLC29A4 SLC2A1 SLC2A12 SLC2A14 SLC2A2 SLC2A3 SLC2A6 SLC30A10 SLC33A2 SLC34A2 SLC35B2 SLC38A3 SLC38A4 SLC39A14 SLC39A5 SLC3A1 SLC40A1 SLC43A2 SLC43A3 SLC44A2 SLC49A4 SLC4A4 SLC4A7 SLC6A14 SLC6A9 SLC7A5 SLC7A6 SLC8B1 SLC9A3 SLCO2A1 SLCO2B1 SLFN13 SMAD3 SMARCA2 SMC4 SMCO4 SMIM24 SMOX SMPDL3A SMPDL3B SMTNL2 SNAI2 SNAP25 SND1 SNTB1 SOBP SOCS3 SOD3 SORBS1 SORCS2 SOSTDC1 SOWAHA SOX10 SOX2 SOX21 SOX3 SOX5 SOX9 SPAG1 SPATA6 SPC25 SPEF2 SPHK1 SPIN2B SPINK1 SPIRE1 SPNS2 SPOCK1 SPP1 SPRING1 SPRR2F SPSB4 SPTAN1 SPTBN1 SPTBN2 SPTLC3 SPX SQOR SRGAP2 SRY SSC4D SSR4 SSTR1 ST14 ST3GAL5 ST3GAL6 ST6GALNAC1 ST6GALNAC3 STAP2 STAR STARD13 STAT1 STAT3 STEAP3 STK32A STK38L STRBP STUM STX7 STXBP5 STXBP6 SULT1A1 SULT1C4 SULT1E1 SULT4A1 SVIL SYCN SYDE1 SYNE4 SYNPO SYNPR SYT8 TAB3 TACC1 TACSTD2 TAF3 TAGLN TAX1BP3 TBC1D1 TBC1D2 TBC1D24 TBC1D4 TBC1D9B TBX6 TC2N TCEA3 TCF12 TCHP TCIM TECR TEN1 TENM4 TENT5C TES TEX11 TEX26 TF TFCP2L1 TGFA TGFBI TGFBR2 TGOLN2 THBS1 THRB TIAM2 TIFA TIMP3 TINAGL1 TKT TLE1 TLE2 TLE4 TLN2 TM4SF18 TM4SF4 TM7SF2 TMC6 TMCC3 TMEM121B TMEM131L TMEM139 TMEM14A TMEM150C TMEM176A TMEM176B TMEM178A TMEM185A TMEM190 TMEM200B TMEM221 TMEM229B TMEM35A TMEM35B TMEM39A TMEM52 TMEM72 TMEM97 TMPRSS13 TMPRSS3 TMPRSS6 TMSB4X TMT1A TMX4 TNFAIP2 TNFRSF12A TNFRSF19 TNFRSF21 TNFSF12 TNFSF14 TNIK TNNI3 TNS1 TOP2A TOR4A TOX3 TPCN1 TPM1 TPM2 TPM4 TPRN TPX2 TRABD2B TRIB3 TRIM61 TRIM8 TRIP11 TRIP6 TRNP1 TRPV4 TSHZ2 TSHZ3 TSPAN1 TSPAN18 TSPAN33 TSPAN7 TSPO TSPYL5 TTBK2 TTC13 TTC39C TTK TTL TTLL1 TTN TTYH1 TUBA1A TUBB2B TUBB4A TUBB4B TUFT1 TXNRD2 TYMS UBD UBE2C UBE2E2 UBE2O UBE2T UBTD1 UBXN10 UCHL1 UGDH UGT2A3 UGT2B11 UGT2B15 UGT2B7 ULBP3 UNC13D UNC5C UNC5D UNC93B1 UPK1B USB1 USP1 USP44 VANGL2 VASN VCAN VEGFA VENTX VEPH1 VGLL1 VGLL4 VIL1 VIM VPS13C VPS37D VSIG10 VTCN1 VTN VWA2 VWA5A VWA8 WASF3 WDR26 WDR72 WDR86 WIPI1 WNT2B WNT5B WNT7B WWP1 WWTR1 XBP1 XXYLT1 YAP1 YBEY YBX3 ZBTB16 ZBTB20 ZBTB38 ZBTB7C ZC3H10 ZDHHC13 ZDHHC2 ZDHHC6 ZFHX4 ZFP36 ZIC1 ZIC2 ZIC4 ZMAT1 ZMIZ1 ZNF185 ZNF281 ZNF385A ZNF385B ZNF423 ZNF431 ZNF467 ZNF514 ZNF714 ZSWIM4 ZYX

Column: 41598_2025_88690_MOESM4_ESM.xlsx-DEGs_12vs11-Unnamed_3
Genes (167): AFP AGR2 ALCAM ALDH1A1 AMBP ANGPT2 APOA1 APOA2 APOC1 APOE ATF3 BCAM BEX1 BGN BTG2 C12orf75 C1QTNF1 C7 CCND1 CCND2 CD24 CDC20 CDH2 CDH6 CEBPD CFH CFI CLDN18 CLDN4 CLDN6 CLDN7 CLMP CLPS CLU COL1A2 CPA1 CPA2 CPE CPVL CST3 CTNND2 CTRB1 CTRB2 CTRC CTSD CXCL12 CXCL2 DUSP1 EGR1 EPCAM ERP27 F2 F3 FBLN1 FOS FOSB FOXA2 FRZB GADD45B GAMT GATM GCNT1 GPC3 GSTA1 GSTA2 HABP2 HAPLN1 HEYL HMGCS2 HSPB1 ID1 ID3 ID4 IER2 IGDCC3 IGF2 IGFBP2 IGFBP7 IL32 ITPR2 JUN JUNB KIRREL2 KLF5 KLF6 KRT19 KRT8 LAMA1 LDHA LYPD6B LYZ MCL1 MDK MEST MSRB1 MT-ND1 MT-ND2 MT-ND4 MT-ND4L MT-ND5 MTUS1 NBEAL2 NCAM1 NCCRP1 NES NFIB NFKBIA NFKBIZ NIBAN1 NPC2 NR4A1 NTS ONECUT2 PBX1 PGA3 PGA4 PGA5 PLA2G2A PLAGL1 PLD3 PLEKHB1 PSAP QSOX1 RAB3B RARRES2 RBPJL REG1A REG3G REG4 S100A11 SEMA5A SERPINA1 SERPINA5 SERPINF1 SERPINF2 SIGLEC11 SOCS3 SORD SOX2 SOX21 SOX6 SPINK1 SPINT1 SPINT2 SQOR ST14 STAR STAT1 SYNPO TFF3 TIMP3 TM4SF4 TOX3 TTYH1 TUBA1A TUBB2B UBD UCHL1 VCAN VIL1 VTN WFDC2 WNK2 ZFP36 ZFP36L2 ZNF503 ZNF704

Column: 41598_2025_88690_MOESM4_ESM.xlsx-DEGs_5vs11-Unnamed_3
Genes (50): ATP2A3 BGN C3 CCND1 CD24 CEL CELA3A CELA3B CKB CLDN4 CLDN6 CLPS COL1A2 CPA1 CPA2 CST3 CTRC CTSE DLK1 DPEP1 FGB FOXQ1 FXYD3 GFRA3 HAPLN1 HMGB2 IFI6 KLK1 KRT19 LEFTY1 LYZ NR2F2 PGA3 PGA4 PGA5 PLA2G1B PLA2G2A POMC PRSS1 PRSS2 REG4 SERPINI2 SPINK1 SPINT2 TPM2 TUBA1B VCAN VIL1 VIM WFDC2

Column: 41598_2025_88690_MOESM4_ESM.xlsx-DEGs_2vs11-Unnamed_3
Genes (447): ACOT7 ADAMTS5 ADD3 AGR2 ALCAM AMBP ANKS1B ANXA2 APLP2 ARFGEF3 ARPC5 ASCL1 ASPM ATP1B1 ATP2A3 ATP6V0B ATP6V0E1 ATP6V0E2 ATP6V1B2 ATP6V1G1 AURKB B2M B3GAT1 BAIAP3 BBLN BCAR3 BCAT1 BEX1 BEX2 BGN BHLHE41 BIRC5 C12orf75 C1QTNF1 C6orf141 C7 CACFD1 CACNA2D1 CADM2 CALD1 CAMK2B CARTPT CBX3 CBX6 CCNB1 CCND2 CD164 CD24 CDC42EP3 CDC42EP4 CDHR3 CDK5R2 CDK6 CDKN3 CENPF CEP126 CFH CFI CHGA CHGB CISD1 CITED2 CKAP4 CKS1B CKS2 CLDN3 CLDN4 CLDN7 CLIP3 CLMP CLPS CNIH2 CNN3 COL1A1 COL1A2 COL2A1 COL3A1 COL6A2 COXFA4 CPA1 CPA2 CPE CRY2 CRYBA2 CST3 CTRB1 CTRB2 CTRC CTSD CXCL12 CXXC4 CYBA CYSTM1 DACH1 DDR1 DEK DEPP1 DHFR DIRAS3 DLK1 DPP7 DSP DTYMK DUSP6 EEF1A1 EEF1D EGR4 EIF4EBP1 ELAPOR1 EMC10 ENO1 ERP27 F10 F3 F5 FAM181B FAXDC2 FBL FBLN1 FEV FGF14 FKBP1B FLNA FLRT2 FN1 FOXA1 FOXA2 FSCN1 FSTL1 FTH1 FURIN FZD2 GABARAP GABARAPL2 GABRB3 GAD2 GAMT GATM GC GDI1 GFRA1 GHRL GIPR GMNN GNG4 GPC3 GPR160 GPR161 GPX3 GSTA1 GSTA2 GSTP1 H2AJ H2AX H2AZ1 H4C3 HAPLN1 HEPACAM2 HES6 HEYL HID1 HLA-A HLA-B HLA-C HLA-E HMGA1 HMGA2 HMGB1 HMGB2 HMGB3 HNRNPA1 HOPX HSP90B1 HSPD1 HSPG2 HTRA1 ID4 IDS IFI6 IFIT1 IFITM3 IGF2 IGFBP2 IGFBP7 IL32 ILF3 INS INSM1 ISG15 ITPR2 KANK2 KCNH6 KCNJ3 KCNK17 KCTD12 KIF13B KIF1A KIRREL2 KLF6 KRT19 LDHA LDHB LEFTY1 LIG1 LMNB2 LMX1B MAFB MAGED2 MAP1B MAP1LC3A MAPK3 MATN2 MCM4 MCM7 MECOM MEST MFAP2 MFAP4 MKI67 MLEC MMUT MSC MT-ATP6 MT-CO3 MT-ND1 MT-ND3 MTTP MTUS1 MX1 MYBL2 NASP NCAM1 NCCRP1 NCKAP5 NDRG1 NES NEUROD1 NFASC NIPSNAP1 NLRP1 NME3 NPAS4 NPDC1 NPM1 NPNT NR2F2 NR3C1 NR5A2 NT5DC2 NTM NTS NUCKS1 NUSAP1 OCIAD2 ONECUT2 P4HTM PABPC1 PAM PARD3 PBX1 PBXIP1 PCDH17 PCLAF PCLO PCNA PCSK1N PDE4DIP PHACTR2 PHGDH PHGR1 PITX2 PKIB PLA2G2A PLAGL1 PLD3 PLTP POMC PPIA PPL PRCP PROX1 PRR11 PRSS1 PRSS2 PTMA PTPRN PTPRN2 PTPRT PTTG1 PXDN QDPR QPCT RAB26 RAB27A RAB34 RAB3B RAB3C RANBP1 RAP1GAP RARRES2 RASA4 RASA4B RASD1 RBPJL RCAN3 RCN2 REG1A REG3G REG4 REV3L RFX6 RGS2 RGS4 RGS5 RHBDD2 RHOBTB3 RIMBP2 RIMS2 RNASE1 RNASEK RPL10 RPL10A RPL17 RPL23 RPL26 RPL29 RPL34 RPL35 RPL36A RPL37 RPL5 RPL6 RPL7 RPLP0 RPLP1 RPS14 RPS16 RPS17 RPS18 RPS19 RPS2 RPS20 RPS23 RPS5 RPS6 RPS7 RPS8 RRBP1 RRM2 RUNDC3A RUNX1T1 RXYLT1 S100A10 S100A11 SCAMP5 SCG2 SCG3 SCG5 SCGN SDC2 SEC11C SELENOW SERPINA1 SERPINH1 SESN2 SEZ6L2 SFRP1 SGCD SHTN1 SIGLEC11 SLC18A1 SLC22A17 SMC4 SOCS3 SOX6 SPARC SPINK1 SPTBN1 SST SSTR2 ST8SIA3 STAR STARD10 STMN1 STMN2 STX1A STX3 SULF2 SYNGR2 SYNJ2 SYNPO SYP SYT13 SYT4 TBC1D1 TBCB TCF7L1 TENT5A TERF2IP TFF3 TFPI2 TGFB1 TIMP3 TK1 TKT TLE5 TM4SF1 TM4SF4 TMEM130 TMEM176A TMEM176B TMEM190 TMEM245 TMEM59 TMEM97 TMPO TMSB10 TOP2A TPD52 TPH1 TPM2 TPM4 TPST2 TPX2 TRNP1 TSTD1 TTN TTR TUBA1B TUBA1C TUBB TUBB4B TXNIP TYMS UBE2C UGT2B7 USH1C VAMP2 VCAN VIM VSTM2L VTN VWA5B2 YBX3 ZFP36L1 ZKSCAN1 ZNF704

Column: 41598_2025_88690_MOESM4_ESM.xlsx-DEGs_3vs11-Unnamed_3
Genes (200): ACSM3 ADD3 ADGRG6 AGRN ALDH1A1 AMBP ANXA2 ANXA4 APCDD1 APOA1 ASPM ATP1B1 AURKB B4GALNT4 BCAM BCAT1 BEX1 BGN BICC1 BIRC5 BTG2 C1QTNF1 C7 CADM1 CALB1 CALD1 CCDC198 CCN1 CCN2 CCNB1 CCND1 CCND2 CD24 CD59 CD74 CDC42EP1 CDH1 CDH3 CDH6 CDKN1C CDKN3 CENPF CFH CFTR CHST9 CKB CKS1B CKS2 CLDN3 CLDN4 CLDN6 CLDN7 CLMP CLPS CLU COL18A1 COL1A2 COL4A2 COL6A2 COL9A2 COL9A3 COMT CPA1 CPA2 CTNND2 CTRB1 CTRB2 CTRC CXCL1 CXCL12 CYBA DCDC2 ECE1 EGR1 EHF ENC1 EPCAM ERP27 ETFB F3 FGFR3 FN1 FRAS1 FTH1 FXYD2 FXYD6-FXYD2 GABBR1 GADD45B GAMT GATA4 GATM GC GPC3 GSTA1 GSTA2 H2AX H2AZ1 H4C3 HAPLN1 HEYL HHEX HMGB1 HMGB2 HMGN2 HNF1B HSPG2 IER3 IFI6 IGDCC3 IL32 ISG15 ITPR2 JUNB KIRREL2 KRT18 KRT19 KRT8 LAMA1 LDHB MECOM MEST MKI67 MMP15 MSC MTTP NASP NAV1 NCCRP1 NES NUSAP1 ONECUT1 PCLAF PDE3A PDLIM1 PERP PLA2G2A PLEKHB1 PROX1 PRR11 PRSS1 PRSS2 PRSS23 PRSS8 PTTG1 RARRES2 RBP1 RBPJL REG1A REG3G REG4 RELN RNASE1 RRM2 SCGN SCTR SEMA3C SEMA5A SERPINA1 SERPINA5 SERPING1 SFRP5 SIGLEC11 SLC44A2 SLC4A4 SMC4 SOCS3 SOX9 SPINT1 SPP1 ST14 STAR STAT1 TACSTD2 TAGLN TBC1D1 TIMP3 TLE5 TM4SF4 TMSB4X TNFRSF19 TOP2A TOX3 TPM1 TPX2 TTYH1 TUBA1A TUBA1B TUBB2B TUBB4B TYMS UBD UBE2C VCAN VEGFA VTN WFDC2 WWTR1 XBP1 ZBTB20 ZFP36L1

Column: 41598_2025_88690_MOESM4_ESM.xlsx-DEGs_2vs12-Unnamed_3
Genes (452): A2M ACOT7 ADAMTS5 AFP ALDH1A1 AMBP ANGPT2 ANKS1B ANLN ANP32E ANXA2 APLP1 APLP2 APOA1 APOA2 APOC1 APOE ARFGEF3 ARL6IP1 ASCL1 ASPH ASPM ATP1B2 ATP6V0E1 ATP6V1G1 AURKB B2M B4GALNT4 BAIAP3 BBLN BCAR3 BEX2 BHLHE41 BIRC5 BTG2 C6orf141 CACNA2D1 CADM2 CALU CAMK2B CAMK2N1 CARTPT CBX1 CBX3 CBX6 CCDC34 CCNA2 CCNB1 CCNB2 CDC20 CDCA8 CDHR3 CDK1 CDK5R2 CDKN3 CENPE CENPF CENPV CEP126 CHGA CHGB CISD1 CITED2 CKAP2 CKAP4 CKB CKS1B CKS2 CLDN6 CLIP3 CLU CNIH2 CNN2 CNN3 COL18A1 COL2A1 COL5A2 COXFA4 CPA2 CPE CRIP2 CRY2 CRYBA2 CSPP1 CSRNP1 CYSTM1 DEK DEPDC1 DHFR DIRAS3 DLGAP5 DLK1 DPP7 DTYMK DUSP1 ECT2 EEF1A1 EEF1D EEF1G EGR1 EGR4 EID1 EIF2AK2 EIF3L ELAPOR1 F10 F2 FADS2 FAM181B FAXDC2 FBL FBLN1 FEV FGF14 FLNA FLRT2 FN1 FOS FOSB FOXM1 FRZB FSCN1 FZD2 GABARAPL2 GABRB3 GAD2 GADD45B GC GHRL GIPR GJC1 GLRA3 GMNN GPC3 GPR160 GPRC5C GPRIN3 GRAMD1A GSN GSTP1 GTSE1 H2AC19 H2AJ H2AX H2AZ1 H2AZ2 H4C3 HABP2 HEPACAM2 HES6 HLA-A HLA-B HLA-C HLA-E HMGA1 HMGA2 HMGB1 HMGB2 HMGB3 HMGCS2 HMGN1 HMMR HNRNPA1 HNRNPA2B1 HOPX HSP90B1 HSPD1 HSPG2 HTRA1 ID1 IDH2 IDS IFI6 IFIT1 IGDCC3 IGF2 ILF3 INS ISG15 JPT1 JUN JUNB KCNH6 KCNK17 KCTD12 KIF11 KIF15 KIF1A KIF20B KIF23 KIF2C KIF4A KIFC1 KPNA2 KRT18 KRT19 LDHB LMNB1 LMNB2 LMX1B LSM4 LY6H LYPD6B MAD2L1 MAFB MAGED2 MAP1LC3A MARCKSL1 MATN2 MCM3 MCM4 MCM7 MDK MECOM MEST MEX3A MFAP2 MFAP4 MFGE8 MGST1 MICOS13 MKI67 MLEC MMUT MT-ND4 MT-ND4L MT-ND5 MTTP MX1 MXD3 MYBL2 NAP1L1 NASP NCAPG NCKAP5 NDC80 NES NEUROD1 NFASC NFE2L3 NFKBIA NIBAN1 NLRP1 NPAS4 NPDC1 NPM1 NPNT NR3C1 NR4A1 NR4A2 NR6A1 NT5DC2 NTM NUCKS1 NUSAP1 P4HTM PABPC1 PBXIP1 PCDH17 PCLAF PCLO PCNA PCSK1N PDE4DIP PDIA4 PDIA6 PGA3 PGA4 PGA5 PGRMC2 PHGDH PHGR1 PHLDA1 PITX2 PKIB PLEKHO1 PLK1 PLPP5 PLXNC1 PRC1 PRDX1 PRODH2 PRR11 PRSS1 PRSS2 PTMA PTPRN PTPRN2 PTTG1 PXDN QDPR QPCT QSOX1 RAB26 RAB27A RAB3B RAB3C RANBP1 RAP1GAP RASA4 RASA4B RASD1 RBMX RCC2 RCN2 REV3L RFX6 RGS2 RGS4 RGS5 RHBDD2 RIMBP2 RNASE1 RNASEK RPL10 RPL10A RPL12 RPL17 RPL18A RPL23 RPL26 RPL29 RPL32 RPL34 RPL35 RPL36A RPL37 RPL39 RPL4 RPL5 RPL6 RPL7 RPL7A RPLP0 RPLP1 RPS12 RPS14 RPS17 RPS18 RPS19 RPS2 RPS20 RPS27A RPS4X RPS5 RPS6 RPS7 RPS8 RRBP1 RRM1 RRM2 RUNDC3A RUNX1T1 RXYLT1 S100A10 S100A6 SAE1 SCAMP5 SCG2 SCG3 SCG5 SCGN SDC2 SELENOW SERINC1 SERINC3 SERPINA1 SERPINA5 SERPINB6 SERPINF1 SERPING1 SERPINH1 SESN2 SEZ6L2 SFRP5 SGCD SLC18A1 SLC22A17 SLC4A4 SMC4 SORD SOX11 SOX2 SOX21 SOX4 SPATS2L SPINK1 SQOR SSBP4 SST SSTR2 ST8SIA3 STMN1 STMN2 SULF2 SYNJ2 SYP SYT13 SYT4 TACC3 TCTA TENT5A TERF2IP TFPI2 TM4SF1 TMEM123 TMEM130 TMEM176A TMEM176B TMEM190 TMEM245 TMEM59 TMEM97 TMPO TMSB10 TMSB15A TOLLIP TOP2A TP53I13 TPH1 TPM4 TPST2 TPX2 TRIM28 TSC22D3 TSPAN6 TTK TTN TTR TTYH1 TUBA1B TUBA1C TUBB TUBB2B TUBB4B TYMS UBD UBE2C UGDH UGT2B7 USH1C VAMP2 VIM VSTM2L VWA5B2 WFDC2 WNK2 YBX1 YWHAZ ZFP36 ZFP36L1 ZFP36L2

Column: 41598_2025_88690_MOESM4_ESM.xlsx-DEGs_3vs12-Unnamed_3
Genes (195): A2M ACSM3 AFP AGR2 AMOTL2 ANGPT2 ANLN ANXA2 ANXA4 APCDD1 APOA1 APOA2 APOC1 APOE ARL6IP1 ASPM ATF3 ATP1B1 AURKB BICC1 BIRC5 BST2 CAPN6 CCDC198 CCN1 CCN2 CCNA2 CCNB1 CCNB2 CCND1 CCND2 CDC20 CDC42EP1 CDCA8 CDK1 CDK6 CDKN1C CDKN3 CENPE CENPF CFTR CGA CHST9 CKS1B CKS2 CLDN18 CLDN4 CLDN6 CLU COL18A1 COL9A2 COL9A3 CPVL CPXM1 CXCL1 DCDC2 DEPDC1 DLGAP5 DUSP1 DUSP5 ECE1 EGR1 ELF3 FBLN1 FGFR3 FN1 FOS FOSB FOXM1 FRZB FXYD2 FXYD6-FXYD2 GATA4 GCNT1 GPC3 GSTM3 GTSE1 H1-10 H2AX H2AZ1 H2AZ2 H4C3 HABP2 HMGB1 HMGB2 HMGCS2 HMGN2 HMMR HSPB1 ID1 ID3 ID4 IER3 IFI6 IFITM1 IFITM3 IGF2 IGFBP7 ISG15 ISYNA1 JUN JUNB KIF15 KIF20B KIF22 KIF2C KIF4A KIFC1 KLF6 KPNA2 KRT17 KRT18 KRT19 KRT8 LDHB LEFTY1 MDK MECOM MEST MKI67 MT-ATP6 MT-CYB MT-ND2 MT-ND4 MT-ND4L MT-ND5 MTTP MX1 MXD3 MYADM NASP NCAPG NDC80 NEK2 NFKBIA NIBAN1 NR4A1 NTS NUCKS1 NUSAP1 OLFML3 ONECUT1 PCLAF PGA3 PGA4 PGA5 PLK1 PRC1 PROX1 PRR11 PRSS1 PRSS2 PRSS23 PTPRG PTTG1 QSOX1 RAMP1 RELN RHOB RNASE1 RRM2 S100A11 SCTR SERPINB6 SFRP5 SLC4A4 SMC4 SORD SOX2 SOX21 SPP1 SQOR STMN1 TACC3 TACSTD2 TAGLN TFF3 TM4SF1 TMPO TMSB15A TOP2A TPM1 TPX2 TTK TTN TTYH1 TUBA1B TUBA1C TUBB TUBB4B UBE2C UCHL1 VIM ZBTB20 ZFP36L2
